Paper: PMC5531066
Gene lists read by software from the paper's tables and supplementary files (Rummagene). Names were converted to human gene symbols, whatever the organism studied; row order is not kept.

Column: can.2016.0013.nxml--Gene_name
Caption: as an endogenous control. The primer sequences of the analyzed genes are listed in **Table 1**  Primers Used for RT-PCR AnalysisNADPH oxidase 2NADPH oxidase 4GPx1SOD1SOD2SOD3CATICAMIL-8IL-1betaTNF-alphaIL-6VCAMP-selectinE-selectinGAPDH
Genes (9): IL6 SOD1 SOD2 GAPDH CAT SELE SELP SOD3 TNF
